Source: Rummagene, which extracts columns of genes from supplementary tables. Genes are given as human symbols even where the study used another organism, and not in the table's order.

Genes (386): ABI3BP, ACKR2, ADAM12, ADAMTS14, ADAMTS16, ADAMTS6, ADAMTSL2, ADGRE5, ADORA1, ADTRP, AEBP1, AIRE, AMIGO2, ANGPTL1, ANGPTL2, ANGPTL4, ANGPTL6, ANGPTL7, ANLN, ANXA8, APCDD1L, APOL4, AQP1, ARHGAP20, ARHGEF40, ASPM, ATG9B, ATP6V0A4, BGN, BIRC5, BMP1, BMPR1B, BTBD16, BUB1, C10orf105, C10orf90, C11orf96, C1orf54, C2CD4D, CA4, CA9, CAPN6, CARD9, CCNA2, CD82, CDCA2, CDCA5, CDCA8, CDK1, CENPF, CEP55, CFB, CHI3L1, CHI3L2, CHST10, CILP, CILP2, CITED4, CKAP2L, CLCF1, CLDN1, CMKLR1, COBL, COL13A1, COL15A1, COL18A1, COL1A1, COL1A2, COL3A1, COL4A1, COL5A1, COL6A3, COL8A2, COMP, COXFA4L2, CRISPLD2, CRLF1, CRTAC1, CTHRC1, CXCL14, CYP26A1, CYS1, CYTH4, DAW1, DDAH1, DEPDC1, DIAPH3, DIXDC1, DLGAP5, DLK1, DOC2B, DPT, DSG2, DYNLT4, ECM1, EGR2, ELN, ENPP1, ERFE, FAM111B, FAM180A, FAP, FBLIM1, FBLN5, FBLN7, FGF18, FGFR1, FHL2, FMOD, FN1, FOSB, FOXP1, FOXS1, FRMD4B, FRMD6, FRMPD4, FSTL3, FSTL4, FXYD2, FZD2, FZD8, GALNT18, GALNT2, GAS1, GASK1A, GBGT1, GDF5, GDF6, GDF7, GFAP, GINS3, GJB2, GLP2R, GNA14, GPR161, GPR171, GPR68, GPRC5A, GREM1, H1-5, H2AC13, H2AC14, H2AC16, H2AC4, H2BC14, H2BC17, H2BC9, H3C1, H3C10, H3C14, H3C7, H3C8, HAND2, HHAT, HJURP, HLA-G, HOXA6, HOXB2, HOXB9, HOXD8, HRCT1, HS3ST1, HSD3B7, HTRA1, IGFBP3, IGFBP7, IGFL3, IGSF11, IKBKE, IL10, IL11, INHBA, INSC, IQGAP3, ISM2, ITGB5, ITGBL1, ITIH2, ITPRID1, KANK4, KCNE4, KCNJ15, KCNN4, KIAA0040, KIAA1210, KIAA1217, KIAA1549, KIF13B, KIF18B, KIF20A, KIF23, KIFC1, KIFC3, KL, KLF17, KNL1, LAG3, LAMB3, LEFTY1, LEFTY2, LMCD1, LNX1, LOXL1, LOXL2, LPAR5, LRRC17, LSP1, LTBP1, LTBP2, LTBP3, LTBP4, LUM, LYPD5, LYVE1, M1AP, MAMLD1, MATN2, MEDAG, MEOX1, MFAP2, MFAP4, MFAP5, MICAL2, MKI67, MMP1, MMP10, MMP23B, MMP3, MRGPRF, MSC, MT1E, MTMR11, MVP, MYBL1, MYL10, MYO1G, MYOM3, NALCN, NCAPG, NCKAP1L, NDC80, NFATC2, NGF, NINJ2, NNMT, NOS2, NOX4, NRGN, NT5E, NUF2, OGN, OSR1, P2RX1, P2RY1, P2RY6, P4HA3, PAPPA, PAX1, PBK, PDE4C, PDGFC, PDLIM7, PDZRN3, PENK, PIEZO1, PIK3AP1, PIWIL4, PKN3, PKNOX2, PKP1, PLA2G2A, PLAU, PLPP3, PMEPA1, PODNL1, POSTN, PPP1R14C, PRG4, PROK2, PROX2, PRSS23, PTGER2, PTGES, PTHLH, PXYLP1, R3HDML, RAB11FIP4, RAB17, RAD51AP1, RASGRP3, RFLNB, RHOB, RIPK3, RPGRIP1, RPH3AL, RRM2, RTKN, RTL3, RUFY4, RUNX1, RXFP1, S100A2, S100A3, S100A4, SACK1D, SBSPON, SCX, SEMA3A, SERPINA3, SERPINA5, SERTAD4, SGK1, SH3RF3, SHC4, SHCBP1, SHROOM4, SIPA1L2, SIX1, SKA1, SKA3, SLC18A3, SLC22A4, SLC25A34, SLC25A48, SLC28A3, SLC29A1, SLC35E4, SLC37A2, SLC38A5, SLC45A3, SLC47A2, SLITRK4, SMOC1, SOCS3, SPC25, SPSB1, SPTBN5, SPTLC3, SQOR, SRPX2, SSC5D, ST6GAL2, ST6GALNAC5, STAB1, STXBP6, STYXL2, SULF2, SYNDIG1, SYT8, SYTL4, TACSTD2, TAGLN2, TAX1BP3, TESC, TGFB3, TGFBI, TGFBR1, THBS1, THBS2, THY1, TIPE1, TLL1, TMEM255B, TMEM80, TNFAIP6, TNFRSF12A, TNFRSF18, TNFSF10, TOP2A, TOR4A, TPX2, TROAP, TSPAN2, TYMP, UCK2, UCMA, UGT2B11, VSTM4, VWA1, WDR62, WNT16, WNT9A, WWTR1, ZNF365, ZNF474, ZP1
Column: elife-71154-supp1.xlsx-Cluster_4-symbol

Genes (255): ADAMTS20, ADAMTS4, ADH1B, ALDH8A1, ANO4, ANOS1, ARAP2, ARHGAP22, ARHGAP29, AURKB, BAALC, BCL6B, BLID, BMP5, BST1, C12orf75, C1QL4, C2CD4A, C6orf118, C6orf141, C7orf57, CA8, CACNA1D, CACNA1G, CALB1, CAMK4, CAVIN2, CCNA1, CD6, CD79B, CDH12, CENPA, CFAP100, CFAP210, CFAP96, CHRDL1, CHST1, CIMAP1B, CISH, CKS2, CLDN4, CLDN7, CLEC1A, CLU, CNTNAP3, CNTNAP3B, COL14A1, CPT1B, CPZ, CREB5, CSMD1, CTSC, CTSW, CX3CL1, CYP3A7, CYRIA, DACT2, DCST2, DMRT3, DNAAF10, DRD1, DSCAML1, DTHD1, DUOX2, DYNLT2, EGFL6, EGFR, EMB, EPCIP, ERFL, ESR1, ETNPPL, ETV4, F2, F2RL1, F3, FAM107A, FAM221B, FAT1, FGF1, FJX1, FLT1, FMO1, FOSL1, G0S2, GABRB2, GABRR1, GALNT16, GALNT17, GARIN5B, GAS2L3, GCKR, GDA, GDPD2, GLIPR2, GPR18, GPR87, GRHL3, HEPACAM, HEYL, HIC1, HLA-DRA, HMGA2, HMX1, HOPX, HP, IER3, IGFBP4, IL31RA, IL7R, INSM2, IRX1, ITGA11, ITGB4, ITPKA, JAG1, JAM2, JUNB, KCNG2, KCNH1, KCNN3, KIF2C, KPNA7, KRT16, KSR1, LAMP5, LARGE2, LGR5, LIF, LMO2, LOC102724428, LOC124900286, LRIG1, LRRC2, LRRN2, LY6G5C, MAFK, MAP1LC3C, MAP3K7CL, MBP, MCUB, MEGF10, MICALL2, MMP13, MMP15, MROH5, MT1X, MT2A, MYBPC2, MYBPH, MYZAP, NAT14, NDP, NELL2, NHLH1, NKX6-1, NLRC5, NPAS4, NPIPB11, NPIPB6, NR2E1, NR2F1, NRP2, NXPH4, PCDHA5, PDE6C, PDGFB, PI15, PLAT, PLAUR, PLK3, PLXDC1, PM20D1, PNP, POU2F3, POU3F3, PPP1R13L, PREX2, PRH1, PRPH, PRR11, PRR18, PRR5L, PRSS56, PRSS8, PTGFR, PTGIR, PTGS1, PTGS2, PTH2R, PTTG1, PXDNL, RAB38, RASL10A, RASSF9, RBMXL3, RSPO2, RTKN2, SECTM1, SEMA4D, SERPINE1, SERPINF1, SFRP5, SFTPA2, SIAH3, SIK1, SIX4, SLAMF8, SLC14A1, SLC1A3, SLC25A37, SLC44A5, SMIM3, SNTB1, SORCS2, SP5, SPOCK1, SPRED3, SPRY2, SPRY4, SRL, STAC2, STX1A, TAFA3, TAS2R3, TAS2R4, TAS2R43, TFF3, TFPI2, TFR2, TGFBR3, THEMIS2, TLCD4, TM4SF1, TMEM132D, TMEM176B, TNFRSF1B, TNFSF11, TNFSF15, TPBGL, TRH, TRIL, TRPM8, TUBA3E, UBASH3B, UBE2C, USP43, USP44, VAX1, VWA3B, WNT7B, ZIC3, ZNF483, ZNF521, ZNF66
Column: elife-71154-supp1.xlsx-Cluster_5-Ensembl_Gene_ID

Genes (254): ADAMTS20, ADAMTS4, ADH1B, ALDH8A1, ANO4, ANOS1, ARAP2, ARHGAP22, ARHGAP29, AURKB, BAALC, BCL6B, BLID, BMP5, BST1, C12orf75, C1QL4, C2CD4A, C6orf118, C6orf141, C7orf57, CA8, CACNA1D, CACNA1G, CALB1, CAMK4, CAVIN2, CCNA1, CD6, CD79B, CDH12, CENPA, CFAP100, CFAP210, CFAP96, CHRDL1, CHST1, CIMAP1B, CISH, CKS2, CLDN4, CLDN7, CLEC1A, CLU, CNTNAP3, CNTNAP3B, COL14A1, CPT1B, CPZ, CREB5, CSMD1, CTSC, CTSW, CX3CL1, CYP3A7, CYRIA, DACT2, DCST2, DMRT3, DNAAF10, DRD1, DSCAML1, DTHD1, DUOX2, DYNLT2, EGFL6, EGFR, EMB, EPCIP, ERFL, ESR1, ETNPPL, ETV4, F2, F2RL1, F3, FAM107A, FAM221B, FAT1, FGF1, FJX1, FLT1, FMO1, FOSL1, G0S2, GABRB2, GABRR1, GALNT16, GALNT17, GARIN5B, GAS2L3, GCKR, GDA, GDPD2, GLIPR2, GPR18, GPR87, GRHL3, HEPACAM, HEYL, HIC1, HLA-DRA, HMGA2, HMX1, HOPX, HP, IER3, IGFBP4, IL31RA, IL7R, INSM2, IRX1, ITGA11, ITGB4, ITPKA, JAG1, JAM2, JUNB, KCNG2, KCNH1, KCNN3, KIF2C, KPNA7, KRT16, KSR1, LAMP5, LARGE2, LGR5, LIF, LMO2, LRIG1, LRRC2, LRRN2, LY6G5C, MAFK, MAP1LC3C, MAP3K7CL, MBP, MCUB, MEGF10, MICALL2, MMP13, MMP15, MROH5, MT1X, MT2A, MYBPC2, MYBPH, MYZAP, NAT14, NDP, NELL2, NHLH1, NKX6-1, NLRC5, NPAS4, NPEPL1, NPIPB11, NPIPB6, NR2E1, NR2F1, NRP2, NXPH4, PCDHA5, PDE6C, PDGFB, PI15, PLAT, PLAUR, PLK3, PLXDC1, PM20D1, PNP, POU2F3, POU3F3, PPP1R13L, PREX2, PRH1, PRPH, PRR11, PRR18, PRR5L, PRSS56, PRSS8, PTGFR, PTGIR, PTGS1, PTGS2, PTH2R, PTTG1, PXDNL, RAB38, RASL10A, RASSF9, RBMXL3, RSPO2, RTKN2, SECTM1, SEMA4D, SERPINE1, SERPINF1, SFRP5, SFTPA2, SIAH3, SIK1, SIX4, SLAMF8, SLC14A1, SLC1A3, SLC25A37, SLC44A5, SMIM3, SNTB1, SORCS2, SP5, SPOCK1, SPRED3, SPRY2, SPRY4, SRL, STAC2, STX1A, TAFA3, TAS2R3, TAS2R4, TAS2R43, TFF3, TFPI2, TFR2, TGFBR3, THEMIS2, TLCD4, TM4SF1, TMEM132D, TMEM176B, TNFRSF1B, TNFSF11, TNFSF15, TPBGL, TRH, TRIL, TRPM8, TUBA3E, UBASH3B, UBE2C, USP43, USP44, VAX1, VWA3B, WNT7B, ZIC3, ZNF483, ZNF521, ZNF66
Column: elife-71154-supp1.xlsx-Cluster_5-symbol

Genes (65): ABLIM3, ADRA2A, ALDH1A3, ARSI, ATP1A2, BBOX1, BMP6, C11orf87, C1QTNF1, CAT, CCDC3, CDH13, CDH20, CHST7, COL24A1, COL5A3, CRYBG1, DMRTA2, F13A1, FAM110D, FAM181B, FIBCD1, FOXD4L1, FREM1, FST, GFRA2, GJA1, GPR88, H4C6, HS3ST2, IGFBP5, IGSF5, KCNJ16, KCNS3, LKAAEAR1, LRP4, LRRC75B, MAMDC2, MB21D2, NGB, NKAIN2, NOL12, NPR3, NTS, OLFML2B, OSR2, PCP4, PLP1, RASL11B, SCARA3, SCN7A, SLC38A3, SLC40A1, SLCO1C1, SLN, SORCS1, SPARCL1, SPSB4, TMEM100, TOB1, TOE1, USH1G, VDR, VSTM2B, ZBTB7C
Column: elife-71154-supp1.xlsx-Cluster_6-Ensembl_Gene_ID; elife-71154-supp1.xlsx-Cluster_6-symbol

Genes (142): AGR2, ALDH1A1, ANKRD1, ANKRD31, ANXA3, AOC2, AOX1, AQP3, BANK1, BPI, C6, CALHM6, CCN6, CCNO, CD164L2, CD34, CD8B, CD8B2, CDC20B, CDC42BPG, CEBPD, CEMIP, CHD9NB, CLDN19, CLEC3A, CLIC6, CMYA5, COL4A4, COL6A6, CPA1, CSGALNACT1, CSPG4, CYP11A1, CYP26B1, DKK2, DLEU7, DMRT2, DYSF, EBF3, EPAS1, ESRRB, EVA1A, F10, FABP4, FAM216B, FGL2, FOLR1, GATA6, GMNC, GPD1, GREM2, GYS1, HCAR1, HLA-DOA, HMGCS2, HMGN5, HOATZ, HOXA10, HPSE, IGF1, IGFBP6, IL2RG, ISM1, ITGA9, ITIH6, JPH2, KAZALD1, KISS1, KRT4, LDB3, LIM2, LMX1A, LYPD6, MAL, MALL, MBNL3, MCIDAS, MOXD1, MSX1, MUC19, N4BP2L1, NKD1, NKX3-2, NLRP14, NRG4, NTF3, NTF4, OR2I1, OTX1, OXTR, PLAC9, PMCH, POU5F1B, PPDPFL, PPP1R1B, PRND, PSD4, PTPN6, PTPRC, RBPJL, RBPMS2, REM1, RLBP1, RSPO1, SBSN, SCGB3A1, SCT, SDK2, SH3TC2, SHE, SIM2, SLC13A4, SLC27A6, SLC47A1, SLC4A5, SLC5A3, SMIM31, SMPX, SMTN, SOX8, SPTSSB, SRGN, SULT1C2, SYNE2, TBX1, TBX15, TDRD10, TINAGL1, TMEM26, TMEM92, TNFRSF8, TNN, TRPM3, TTR, TWIST2, UMODL1, VAMP8, VAX2, VWDE, WNT3A, XYLT1, ZNF469
Column: elife-71154-supp1.xlsx-Cluster_7-Ensembl_Gene_ID

Genes (141): AGR2, ALDH1A1, ANKRD1, ANKRD31, ANXA3, AOC2, AOX1, AQP3, BANK1, BPI, C6, CALHM6, CCN6, CCNO, CD164L2, CD34, CD8B, CD8B2, CDC20B, CDC42BPG, CEBPD, CEMIP, CLDN19, CLEC3A, CLIC6, CMYA5, COL4A4, COL6A6, CPA1, CSGALNACT1, CSPG4, CYP11A1, CYP26B1, DKK2, DLEU7, DMRT2, DYSF, EBF3, EPAS1, ESRRB, EVA1A, F10, FABP4, FAM216B, FGL2, FOLR1, GATA6, GMNC, GPD1, GREM2, GYS1, HCAR1, HLA-DOA, HMGCS2, HMGN5, HOATZ, HOXA10, HPSE, IGF1, IGFBP6, IL2RG, ISM1, ITGA9, ITIH6, JPH2, KAZALD1, KISS1, KRT4, LDB3, LIM2, LMX1A, LYPD6, MAL, MALL, MBNL3, MCIDAS, MOXD1, MSX1, MT-ND6, MUC19, N4BP2L1, NKD1, NKX3-2, NLRP14, NRG4, NTF3, NTF4, OTX1, OXTR, PLAC9, PMCH, POU5F1B, PPDPFL, PPP1R1B, PRND, PSD4, PTPN6, PTPRC, RBPJL, RBPMS2, REM1, RLBP1, RSPO1, SBSN, SCGB3A1, SCT, SDK2, SH3TC2, SHE, SIM2, SLC13A4, SLC27A6, SLC47A1, SLC4A5, SLC5A3, SMIM31, SMPX, SMTN, SOX8, SPTSSB, SRGN, SULT1C2, SYNE2, TBX1, TBX15, TDRD10, TINAGL1, TMEM26, TMEM92, TNFRSF8, TNN, TRPM3, TTR, TWIST2, UMODL1, VAMP8, VAX2, VWDE, WNT3A, XYLT1, ZNF469
Column: elife-71154-supp1.xlsx-Cluster_7-symbol

Genes (8): CHST9, DES, GABRQ, GBP2, KCNC1, PITX2, RPS4Y1, SULT1E1
Column: elife-71154-supp1.xlsx-Cluster_8-Ensembl_Gene_ID; elife-71154-supp1.xlsx-Cluster_8-symbol

Genes (335): ABCA13, ABCB1, ACBD7, ACP4, ACSBG1, ACTN2, ADAM20, ADAM32, ADAMTSL1, ADGRG1, ADGRV1, ADM, ADM5, ANKRD55, ARC, ARFGEF3, ARHGAP8, ASCL1, ASCL2, ASPHD1, ASTN1, ATP2B2, ATP2B3, ATRNL1, B3GNT4, BCL2A1, BIRC7, BRME1, BTBD17, BTNL9, C11orf42, C16orf46, C19orf81, C1QL2, C1QTNF4, C20orf204, C2orf15, C5orf47, CACNA1I, CALCB, CBFA2T3, CCDC177, CCDC188, CCDC30, CCKBR, CCL20, CD300A, CD93, CDH1, CDHR1, CELSR2, CFAP91, CLDN3, CLDN6, CNGA3, CNGA4, CNTN2, COL20A1, COX6B2, CRB1, CRB2, CRHR1, CRHR2, CROCC2, CSDC2, CSMD2, CST1, CTXN1, CXCR4, CYFIP2, CYP27B1, DBNDD1, DCC, DCLK1, DENND1C, DERL3, DIO3, DLGAP2, DLK2, DLL4, DNAH2, DPYSL5, DUSP4, DUSP6, EFCC1, EFNB3, EGR1, EIF4E1B, ELAPOR1, ENO2, ENTREP2, EPHA8, EPX, ERICH3, ERVW-1, ESR2, EYS, FAIM2, FAM163B, FAM181A, FAM241B, FEZF2, FGF8, FGFBP3, FOXB1, FOXN4, FRMD5, FUT7, GABBR2, GABRD, GALR1, GCK, GLDC, GLS2, GLYCTK, GNG3, GOLGA7B, GP1BA, GPR158, GPR19, GPR3, GPR50, GPR6, GRIA1, GRM4, H2BC26, HAP1, HAPLN2, HAS1, HBQ1, HES6, HES7, HILPDA, HMCN2, HMX2, HSF4, HTR5A, HUNK, ICOSLG, IGFL4, IGFN1, IL17REL, IRF8, IRS4, ITGA7, JMJD6, KCNF1, KCNH5, KCNH6, KCNK3, KHDRBS2, KHDRBS3, KIAA0319, KIAA0408, KISS1R, KLHDC8A, KLK10, KRTAP5-1, KSR2, LEMD1, LFNG, LHX2, LIN28B, LINGO3, LIPG, LRP2, LRRC10B, LRRC25, LRRC4C, LRRTM1, LY6G6C, LY6H, MAGEL2, MAP3K9, MAPK8IP1, MDGA2, MFNG, MFSD2A, MKRN3, MLXIPL, MNX1, MORN3, MT3, MYO16, MYRIP, NAT16, NDST3, NDST4, NEFL, NEGR1, NELL1, NEURL1B, NKG7, NKX6-2, NOS1AP, NOVA1, NOXA1, NPHS1, NPPB, NPPC, NPTX2, NRARP, NT5C1A, NTN1, NUAK2, NUP210, OLFM2, OLIG2, OTOF, OTOS, PARD6A, PBOV1, PCDH17, PCDHA10, PCDHA13, PCSK1, PDE2A, PDE4B, PDLIM3, PDYN, PFKFB3, PHF21B, PHYHIP, PIK3R5, PIPOX, PIWIL2, PLA2G3, PLCH2, PLD5, PLK5, PLXNA4, PNMA2, PNMA8C, PODXL2, POU2F2, POU3F2, PRAME, PROX1, PRSS37, PTCHD1, PTGDR2, PTPN5, PTPRB, PTPRZ1, PURG, RAB33A, RASAL3, RASGRP1, RBM11, RET, RFX8, RGMA, RGS11, RGS16, RGS6, RHCG, RHOH, RIMKLA, RIPOR2, RND2, RTP1, RYR1, RYR2, SCARF1, SCN1A, SDK1, SEC14L5, SEMA5B, SGIP1, SH2D5, SH2D7, SHANK1, SHISA7, SHISA9, SHISAL1, SIGLEC1, SIGLEC15, SLAMF9, SLC10A4, SLC2A14, SLC2A3, SLC30A3, SLC3A1, SLC6A7, SLC8A1, SLCO4A1, SLIT1, SMTNL1, SNCB, SOX11, SOX2, SOX21, SPATA46, SPHKAP, SRRM4, ST18, STC1, STRC, STXBP5L, SYT12, TAS2R5, TCF15, TH, TIGD3, TLCD3B, TLE2, TLE6, TMEM130, TMEM163, TMEM255A, TMEM59L, TMOD1, TMSB15A, TNFRSF25, TOX3, TRARG1, TRPC5, TSPO2, TTYH1, TUBB3, UNC5CL, VCAM1, VIPR2, VWA5B1, WNT10B, WNT7A, YBX2, ZACN, ZAR1, ZBTB8B, ZDHHC19, ZIC1, ZIC4, ZNF536, ZSWIM4
Column: elife-71154-supp1.xlsx-Cluster_9-Ensembl_Gene_ID

Genes (335): ABCA13, ABCB1, ACBD7, ACP4, ACSBG1, ACTN2, ADAM20, ADAM32, ADAMTSL1, ADGRG1, ADGRV1, ADM, ADM5, ANKRD55, ARC, ARFGEF3, ARHGAP8, ASCL1, ASCL2, ASPHD1, ASTN1, ATP2B2, ATP2B3, ATRNL1, B3GNT4, BCL2A1, BIRC7, BRME1, BTBD17, BTNL9, C11orf42, C16orf46, C19orf81, C1QL2, C1QTNF4, C20orf204, C2orf15, C5orf47, CACNA1I, CALCB, CBFA2T3, CCDC177, CCDC188, CCDC30, CCKBR, CCL20, CD300A, CD93, CDH1, CDHR1, CELSR2, CFAP91, CLDN3, CLDN6, CNGA3, CNGA4, CNTN2, COL20A1, COX6B2, CRB1, CRB2, CRHR1, CRHR2, CROCC2, CSDC2, CSMD2, CST1, CTXN1, CXCR4, CYFIP2, CYP27B1, DBNDD1, DCC, DCLK1, DENND1C, DERL3, DIO3, DLGAP2, DLK2, DLL4, DNAH2, DPYSL5, DUSP4, DUSP6, EFCC1, EFNB3, EGR1, EIF4E1B, ELAPOR1, ENO2, ENTREP2, EPHA8, EPX, ERICH3, ERVW-1, ESR2, EYS, FAIM2, FAM163B, FAM181A, FAM241B, FEZF2, FGF8, FGFBP3, FOXB1, FOXN4, FRMD5, FUT7, GABBR2, GABRD, GALR1, GCK, GLDC, GLS2, GLYCTK, GNG3, GOLGA7B, GP1BA, GPR158, GPR19, GPR3, GPR50, GPR6, GRIA1, GRM4, H2BC26, HAP1, HAPLN2, HAS1, HBQ1, HES6, HES7, HILPDA, HMCN2, HMX2, HSF4, HTR5A, HUNK, ICOSLG, IGFL4, IGFN1, IL17REL, IRF8, IRS4, ITGA7, JMJD6, KCNF1, KCNH5, KCNH6, KCNK3, KHDRBS2, KHDRBS3, KIAA0319, KIAA0408, KISS1R, KLHDC8A, KLK10, KRTAP5-1, KSR2, LEMD1, LFNG, LHX2, LIN28B, LINGO3, LIPG, LRP2, LRRC10B, LRRC25, LRRC4C, LRRTM1, LY6G6C, LY6H, MAGEL2, MAP3K9, MAPK8IP1, MDGA2, MFNG, MFSD2A, MKRN3, MLXIPL, MNX1, MORN3, MT3, MYO16, MYRIP, NAT16, NDST3, NDST4, NEFL, NEGR1, NELL1, NEURL1B, NKG7, NKX6-2, NOS1AP, NOVA1, NOXA1, NPHS1, NPPB, NPPC, NPTX2, NRARP, NT5C1A, NTN1, NUAK2, NUP210, OLFM2, OLIG2, OTOF, OTOS, PARD6A, PBOV1, PCDH17, PCDHA10, PCDHA13, PCSK1, PDE2A, PDE4B, PDLIM3, PDYN, PFKFB3, PHF21B, PHYHIP, PIK3R5, PIPOX, PIWIL2, PLA2G3, PLCH2, PLD5, PLK5, PLXNA4, PNMA2, PODXL2, POU2F2, POU3F2, POU5F1B, PRAME, PROX1, PRSS37, PTCHD1, PTGDR2, PTPN5, PTPRB, PTPRZ1, PURG, RAB33A, RASAL3, RASGRP1, RBM11, RET, RFX8, RGMA, RGS11, RGS16, RGS6, RHCG, RHOH, RIMKLA, RIPOR2, RND2, RTP1, RYR1, RYR2, SCARF1, SCN1A, SDK1, SEC14L5, SEMA5B, SGIP1, SH2D5, SH2D7, SHANK1, SHISA7, SHISA9, SHISAL1, SIGLEC1, SIGLEC15, SLAMF9, SLC10A4, SLC2A14, SLC2A3, SLC30A3, SLC3A1, SLC6A7, SLC8A1, SLCO4A1, SLIT1, SMTNL1, SNCB, SOX11, SOX2, SOX21, SPATA46, SPHKAP, SRRM4, ST18, STC1, STRC, STXBP5L, SYT12, TAS2R5, TCF15, TH, TIGD3, TLCD3B, TLE2, TLE6, TMEM130, TMEM163, TMEM255A, TMEM59L, TMOD1, TMSB15A, TNFRSF25, TOX3, TRARG1, TRPC5, TSPO2, TTYH1, TUBB3, UNC5CL, VCAM1, VIPR2, VWA5B1, WNT10B, WNT7A, YBX2, ZACN, ZAR1, ZBTB8B, ZDHHC19, ZIC1, ZIC4, ZNF536, ZSWIM4
Column: elife-71154-supp1.xlsx-Cluster_9-symbol

Paper: PMC9949800 (part 2 of 2)
